Paper: PMC9605825
Source: Rummagene, which extracts columns of genes from supplementary tables. Genes are given as human symbols even where the study used another organism, and not in the table's order.

Column: ECAM2022-3067526.nxml--Gene
Caption: on the cDNA. For mixing, 1 μL of cDNA, 2 μL of each primer (**Table 1**)  Primer sequencesMMP-2MMP-3MMP-9MMP-135-LOXIL-6TNF-αβ-Actin
Genes (5): MMP13, MMP3, MMP9, MMP2, IL6
